Paper: PMC11345397
Source: Rummagene, which extracts columns of genes from supplementary tables. Genes are given as human symbols even where the study used another organism, and not in the table's order.

Column: mmc10.xlsx-Nuclear_E3_Ligases_Prediction-Table_S1_Prediction_of_Nuclear_RING_UBOX_E3_Ubiquitin_Ligases
Genes (312): BMI1 RNF152 NFX1 PCGF5 RFFL MARCHF7 RNF128 TRIM7 TRIML1 FANCL RNF157 DTX2 RFPL1 TRIM5 NFXL1 RBBP6 MARCHF6 RNF133 ZNRF3 RNF19B VPS11 TRIM15 RNF144A TRIM11 RNF122 UBE4A SCAF11 RNF31 RAD18 SH3RF2 MDM2 RNF151 RNF113B RNF19A TRIM51 BIRC2 TRIM6 NHLRC1 MID2 DTX4 LRSAM1 RNF6 ZNF598 ANAPC11 RNF113A ZMYND11 ZMIZ1 VPS8 RNF148 TRIM67 TTC3 RNF217 MARCHF10 RNF139 ARK2C MEX3A RNF135 BIRC7 TRIM48 TRIM8 MEX3D TRIM69 TRIM37 PJA2 VPS18 TRIM72 TRIM59 RNF34 LONRF3 SYTL4 MARCHF4 ZMIZ2 RNF212 RNF115 UHRF2 LONRF2 PRKN RC3H1 TRIM58 TRIM42 SIAH1 RNF175 TRIM38 TRIM39 RNF208 RBX1 TRIM36 RNF125 RNF145 ARIH1 RNF17 SH3RF1 TRIM64 UBR2 MARCHF9 MIB2 DCST1 RLIM RNF223 RNF4 SYVN1 RNF166 TRIM74 NSMCE1 DTX3 UBR3 RNF10 PELI2 TRIM25 RNF169 RNF167 PDZRN4 RNF146 AMFR TRIM45 TRAF6 MKRN3 RNF123 PDZRN3 TRIM49 RNF24 RNF149 RNF144B MID1 PJA1 RNF213 OSTM1 TRIM23 PHF7 TRIM10 TRIM2 LONRF1 TRIM9 MKRN1 RNF25 TRIM64B TRIM34 PCGF2 RBCK1 PCGF3 MSL2 TRIM61 CBLL1 UBR4 ZNRF2 TRIM52 RFPL4A RING1 TRIM3 TRIM50 RNF138 TRIM21 OBI1 RNF11 NOSIP RAPSN MYLIP SHPRH SALL3 RNF222 TRIM35 MARCHF2 TRIM62 DZIP3 PHF21A CBLB TRAF3IP2 PCGF6 RNF7 TRIM32 RNF114 RNF111 ANKIB1 MUL1 TRAF2 SIAH2 PEX10 PELI3 UNKL BARD1 RNF41 RNF214 TRIM26 RNF5 MYCBP2 TRIM56 MARCHF5 RAG1 ZNRF1 TRAIP TOPORS RC3H2 IRF2BPL RNF40 GZF1 NEURL1 RNF170 STUB1 TRAF7 BAZ1B RNF14 RNF44 RNF26 RNF181 PML LTN1 PCGF1 TRIM4 RNF180 TRIM64C NEURL3 CNOT4 BRCA1 RNF215 RNF185 MEX3C RNF20 PEX2 UBE4B ZFPL1 RNF130 RNF207 ZNF648 RFPL3 RMND5A TRAF5 MNAT1 RNF8 MIB1 RNF150 RNF13 ZSWIM2 TRAF3 RNF220 CHFR TRIM24 TRIM33 TRIM31 MEX3B TRIM71 IRF2BP1 RNF43 RPH3AL TRIM47 TRIM55 RNF183 TRIM28 RNF126 PPIL2 RFPL4B MARCHF3 BIRC3 TRIM27 CCNB1IP1 ZNRF4 ZNF48 RCHY1 CBLC RNF186 TRIM13 TRIM73 RNF121 TRIM40 HLTF KDM1B RNF182 WDSUB1 BRAP PELI1 TRIM65 TRIM68 BFAR TRIM63 LNX1 RNF38 UBR1 TRIM17 LNX2 ZMYND8 CBL ARIH2 TRAF4 MARCHF8 UHRF1 TRIM60 RNF32 TRIM75 CBLL2 RNFT2 RFWD3 TRIM46 MDM4 RNF39 RNF103 PEX12 MGRN1 UBOX5 COP1 DTX1 RNF2 TRIM54 TRIM22 RNF216 PRPF19 TRIM43 MARCHF1 RNF187 MAP3K1 VPS41 TRIM41 SH3RF3 RNF168

Column: mmc11.xlsx-DDR_positive_E3_Ub_ligases-Unnamed_1
Genes (35): UHRF2 ZMYND8 UHRF1 FANCL PELI1 BMI1 RNF4 RFWD3 NSMCE1 RNF169 RNF111 RNF113A BRCA1 TRIM24 RNF2 TRIM33 SHPRH UBE4B RNF8 HLTF TOPORS PML PRPF19 RNF168 BARD1 RAD18 MDM2 RNF20 TRIM28 RNF40 BAZ1B CHFR RING1 PCGF1 RNF138

Column: mmc12.xlsx-Microirradiation_Screen-Nuclear_RING_U-box_E3_Ub_ligases
Genes (52): DTX3 TRIM69 RNF7 PHF7 IRF2BP1 RNF14 TRIM8 LNX2 DTX2 SH3RF3 RNF103 NFX1 PHF21A PRPF19 RNF214 CBLL1 RNF6 ZMYND11 MDM4 KDM1B TRIM17 NOSIP ANAPC11 RNF25 TRIM39 TRIM55 SCAF11 PCGF6 ARIH2 RNF34 ARIH1 BIRC3 TRAF7 RNF181 TRIM26 PCGF5 COP1 ZNF48 RNF8 LONRF1 TRIM11 RMND5A RCHY1 SH3RF1 MNAT1 TRIM27 TRIM63 UBOX5 PPIL2 TRIM21 MID1 RBX1

Column: mmc12.xlsx-Untested_E3_Ub_Ligases-Nuclear_RING_U-box_E3_Ub_ligases
Genes (9): MIB2 RBBP6 GZF1 RNF144B NFXL1 OSTM1 UBR2 UBR1 TTC3

Column: mmc14.xlsx-Feuil1-Source
Genes (55): RNF115 ARIH1 PCGF6 SCAF11 PPIL2 MID1 NFX1 TRIM21 RNF114 MNAT1 SH3RF1 KDM1B ANAPC11 TRIM27 MDM4 BIRC3 PHF7 TRAF7 TRIM26 RCHY1 ZNF48 SH3RF3 PCGF5 ZMYND11 TRIM17 IRF2BP1 DTX2 ARIH2 PEX2 PRPF19 UBOX5 PHF21A RNF214 NOSIP RNF14 RNF181 LONRF1 RNF7 RNF34 CBLL1 COP1 RBX1 TRIM69 TRIM39 LNX2 RNF103 TRIM11 DTX3 RNF6 TRIM63 RMND5A RNF25 TRIM8 TRIM55 RNF8
